Gene lists read by software from the paper's tables and supplementary files (Rummagene). Names were converted to human gene symbols, whatever the organism studied; row order is not kept.

Genes (12): DHRS3, SELENOF, CDKN2C, GTF2B, RSRP1, ELOA, CTH, PNRC2, PRDX1, MACO1, PGM1, DPH5
Column: 40001_2025_Article_2346.nxml-Table_1-Id; 40001_2025_Article_2346.nxml-Table_2-FeatureName; 40001_2025_Article_2346.nxml-Table_3-Gene

Paper: PMC11827443
